Paper: PMC9763427 (part 2 of 5)
Gene lists read by software from the paper's tables and supplementary files (Rummagene). Names were converted to human gene symbols, whatever the organism studied; row order is not kept.

Column: 41598_2022_24790_MOESM2_ESM.xlsx-Agle_vs_cAMP_Upregulated-Unnamed_1
Caption: expressed genes (DEGs) was then filtered for a P value and FDR lower than 0.0**1**  Supplementary Information 2
Genes (822): PACSIN2, GADD45A, FNBP1, RPS6KC1, YES1, HIP1, DNAJB9, DAB2, GCLC, SWAP70, SCYL2, SPECC1L, MBNL2, HERPUD2, PPP2R2A, BAZ1A, TOR1AIP2, RCSD1, MICAL1, TSC22D1, TPM1, DHX15, TCF20, PPM1A, SOBP, CAPN2, NPTN, NR1D2, IKZF5, FYN, ITPR2, ADA, SH3BP5, DUSP6, DLG1, KIAA1549L, CDK19, HECTD1, UACA, TSC22D3, APBB1IP, HMOX1, LIMA1, ZBTB18, FHL1, MEX3C, PLIN2, PLAC1, PTPN23, ARAP2, DUSP5, KIF23, HAUS6, ZNF827, GFOD1, DNAJB1, FLNB, ATL3, TDP2, SCAF8, EHBP1, NFYB, ARHGAP31, HIPK1, PRKAB2, KSR2, ANKRD11, FHL3, EIF5, TJP1, FST, MRAS, ADAM19, DENND4C, TTC14, PHC2, FLT1, MACF1, NEDD4L, BMF, TAGLN, SLC3A2, LIFR, SC5D, STC2, SAMD9L, SAMD4A, RIC1, RPS6KA3, ASPN, VASH2, AZIN1, PM20D2, SPOP, SMAD1, PTBP1, GPAM, NEDD9, HACE1, CHST9, RIOX2, PTPN12, DOK1, RNF19A, ATP2B4, HTR1D, ARHGEF12, ITPRIP, KDM1B, MFHAS1, PRKD3, IQGAP1, MYL9, AFAP1, TLE4, SOX4, LRCH2, SLC20A1, BUB1B, SENP7, ABR, TTPAL, IRAG1, HDAC9, PHLPP2, BCL9, MAP4, ELOVL4, ACTA2, UST, FRYL, MEF2A, CAMK2A, KCNG1, BMPR2, GCNT2, EPC2, INSIG1, PTPN11, PTH1R, TRIM9, LRCH3, PER3, EIF2AK4, ATP13A3, WWC3, TFG, USP12, ZEB2, SAMD11, RASL11A, INPP5A, PTPN13, IRAK1, BNC1, RBFOX2, STXBP5, MYLK, SMARCA2, CEP170, GNAI1, ECPAS, PPP2CB, PELI1, PIAS3, COL11A1, ESRP1, SLC38A1, NQO1, BMP2K, LRRK2, RASA1, TBC1D4, FAM20C, CDK8, CLIP1, ARHGEF17, CD9, NAE1, SLC4A10, IGF1R, KLF10, ILK, FOSL1, PGM2, DAPK3, PATL1, CBLB, RHOBTB1, PPP1R12A, CNBP, AFDN, SMARCC1, MYCBP2, PPFIBP1, VGLL2, RUSC2, RALGAPB, CPT1A, CREB5, FBXO11, USP47, ACOX1, TPM2, SERPINE1, PLK1, SYTL2, MAP1A, ACTG1, HMGB3, PRIMA1, COL3A1, ITGB3, ECT2, GRB10, SHROOM2, COL8A1, FNDC3B, SDC3, TBC1D9, ERBIN, B4GALT6, TACC2, FGFR1, INTS6, PRKAG2, OTUD4, CPSF6, NXPH3, CORO1C, HIPK2, CAB39, THBS1, RHOB, HMGB2, KLF5, MYH11, WWC2, LTBP1, RTN4, PLAUR, HDAC7, NEXN, CGNL1, SLC7A11, PPP1R15A, ARHGAP18, KTN1, PPP1R3B, TMEM201, CDCP1, SLC4A7, PICALM, ESF1, PPP2R3A, DSTN, HOXA1, GLS, PRAG1, UNC13B, NCK2, DEGS1, PTGR1, AP1S2, FAT2, BICC1, SP4, JCAD, LPGAT1, CHAC1, COPRS, MEX3B, CYP1A1, PRKAG3, SLC9A6, TUBA4A, RARA, CCNJ, ITGA9, ARL4C, CRLF3, MME, LUZP1, ZBTB1, WNK1, SLC35F5, EEPD1, FNIP2, ACSL1, CCN5, GCLM, CTNNAL1, PPM1B, PLEKHG2, SPTBN1, DST, DBF4, MYO1E, FRMD4A, DDX17, CDH2, TRIB2, ARHGAP42, LHFPL6, CCDC9B, CNN2, SRGAP1, LAMA3, TXNRD1, KIF13A, WWC1, EGR1, SMG5, ARHGEF2, TMEM123, PGR, TXNIP, PARP8, SH3RF3, NUAK2, SAMD8, SMC5, SLC1A4, YPEL5, ISOC1, ITGA6, FAM13B, MNMIP1, TMTC1, SBF2, FN1, TNIK, ARHGAP35, PRSS23, GAN, PCNX4, ACTN1, OGT, TTC9, PXDC1, TRRAP, PLPP1, ACVR2A, GHR, VPS13B, SPIN1, MUC1, LRRFIP2, MYH9, DOCK4, ATP2A2, PBX3, ROCK2, IPO7, VCL, ZNF326, KANK2, ACTN4, CFL2, RBM11, SCN8A, AHCTF1, PARD6B, IFNGR1, ACTA1, SOX5, SEPTIN6, WWTR1, FBXL3, RAB11FIP1, ZBTB10, SYNE1, FAM171A1, DLGAP5, SPATS2, ROR1, MTMR3, FUBP1, FBXL5, VGLL3, IDH2, TRAK1, USP6NL, SMG1, ADAM17, ZBED5, VPS54, PHLDB1, TENT4A, ANKRD1, LMO7, KIF20B, SLC25A16, SLC25A20, COBLL1, SGMS1, PREX2, SNAI2, TRIO, HEATR1, PLEKHA4, HSPA4, PLEKHO1, ERRFI1, PIK3CA, SLC7A5, VLDLR, ARL6IP6, NAV3, ZFAND5, WASHC4, MAN1A2, PPP1R16B, ZFC3H1, MAN2A2, CTSK, RNF2, IMPA1, MSANTD3-TMEFF1, HMGCR, UTRN, PDK4, CLIP2, DPYSL3, ACP3, CLIC4, MB21D2, IL17RD, TCF7L1, DVL1, DOP1B, PRUNE2, TGFB3, PRKCI, IFRD1, SGK3, EGR2, PPP4R3B, IRF5, UBE4B, NDC80, ITGB1, SSBP2, GAB1, PTPRD, EEA1, ABLIM1, SQLE, VEGFA, TNFAIP2, TNPO3, KDM5B, TACC1, LHFPL4, PPTC7, CAMK2D, CDC42BPA, ROS1, DCLK1, SCRN1, PALLD, PPP1R13B, BACH1, CEP192, KCTD10, HDAC5, PPP3CB, FAM135A, SLC25A12, HIVEP3, SPATS2L, CTR9, ARHGAP21, TASOR, FGF5, ARHGAP10, MCL1, WASF3, FRMD6, B3GALT1, RIPOR2, SLC25A13, INTS6L, LMNB1, CDC42EP3, TMTC2, CLEC16A, MYBL1, CCN1, CYP1B1, SHOX2, PDCD6IP, PLXNA2, LARGE1, GADD45B, PIK3R1, MEIS2, GYG1, VPS13A, TRIB3, ASPM, STK24, GALNT1, IRX3, YWHAH, ARHGEF40, PPP2R5E, SH3BP4, PPP3CC, PTP4A2, FLNC, TLE1, NRP1, NECTIN3, CDK14, CAPRIN2, KLF12, TIAM2, GPAT3, ITPRID2, SDC4, TRAM2, ATP6V0A1, SPDL1, ARMH4, GLUL, DSEL, RAD21, PTX3, STAG1, ZNF318, CREG1, TMEM70, CENPE, FNBP1L, CAP2, INA, KLF11, NES, CASKIN2, FBLIM1, SUN1, GNAI3, NIBAN1, PRKACB, TANC1, HNRNPL, CENPC, SPSB1, ADORA2A, MTURN, ZNF365, NSMAF, MYO1C, ZFYVE9, LGALS3, ZCCHC2, LMO4, SVEP1, PLS3, TNS2, SNX9, PLAU, PDLIM5, PPP1R15B, PKP4, RCAN1, CCN2, KLF6, AHNAK, EXOC5, CYTH3, SERTAD4, CYP2J2, SNCAIP, MECOM, MAP3K5, TF, HSPB8, RASAL2, ITGB5, DAAM1, ANXA2, MTMR14, SLC38A2, ANGPT1, PTPN2, NF1, ASAP1, TUBB6, COL16A1, ATP8B1, FERMT2, ATP11B, XIAP, NACC2, MSC, CHST2, DOCK7, SUN2, B3GNT2, GPR161, EHD4, LDB2, DIAPH2, RBMS1, KCTD15, CDC20, SLC6A9, MYOF, GOLGA7, MPDZ, ZYX, CAVIN1, GADD45G, ZNF655, MYO1D, TRAF5, ITGA2, TRPM7, PTGIS, SYNE2, GULP1, CCNG2, CYLD, BAMBI, POGK, DENND5B, ZNF704, SPECC1, PSME4, ERN1, SYNPO2, EEF2K, ADM, RUNX1, CNNM2, CEP350, TGFB2, PLEKHA8, CKAP2, ARHGAP23, DYRK3, BCAR3, LARP6, PIEZO2, HBEGF, CHST15, MET, SLC6A6, SACS, ANKRD28, NR2C1, CDC42EP1, MIMS2, BEND7, MSRB3, ACVR1, XPOT, ANKRD6, HAUS3, CCDC102A, ANTXR2, TBC1D1, CSNK1G3, DYRK2, STK38L, TSC22D2, PLEKHG1, AK5, NPPB, NAB2, PEAK1, NUB1, ITGA1, MAPK8, KBTBD2, FSTL1, CCNC, PDS5A, PGM5, NAMPT, CDH6, MAPK6, A2M, SH2B3, TLN1, ACTR3, CALD1, RSPO1, MRTFA, DDAH1, SRF, ARHGAP1, DCUN1D4, MGAT5, CCDC88A, SOS2, SNX10, IL33R, TFE3, HIF1A, TRIP12, LDLR, FHL2, TNFRSF12A, GABPA, KLHL3, CAV1, ADAM33, DIP2C, TJP2, TRMT1L, TPP2, TGFB1I1, C1orf198, AMOTL2, FLRT3, ANXA1, MED13L, CX3CL1, ERBB2, RND3, MAPK9, ARHGEF37, ZEB1, TTC28, ANLN, VAV3, NEDD4, SMURF1, TNS1, NTN4, GPSM2, ESYT2, RAP1A, GDF6, SMTN, ABRACL, GREB1, ABCA8, CCND1, SYDE2, BBS2, SENP6, PTPN22, QKI, LOXL3, CLCN6, OGN, PMEPA1, ACTG2, ALCAM, TNPO1, ANO6, SFRP2, ELK4, ST3GAL6, BLTP3B, NR3C1, TMEM131L, RESF1, SETBP1, SRPK2, GDNF, BZW2, LIMS2, ACSL3, SERPINB8, JAG1, PKN2, MYO9A, MAP1B, EMP1, PXN, SYNC, KANK4, MICAL3, NCKAP1, REV3L, TOX, EHD1, RDX, PDLIM7, WSB1, ST6GALNAC4, ARID5B, DEPTOR, HACD1, ETV5, CRIM1, CCSER2, ZFAND2A, SLC46A3, FOXP4, GLO1, AKAP13, LOXL1, ZNF850, NPEPPS, PRKCA, PAG1, ABHD5, OSBPL1A, ACER2, TNFRSF19, ATP2B1, CNOT7, PTK2, ACTB, ANGPTL4, MAP4K5, CILK1, DNAJB4, DOCK10, RGS3, SLMAP, CAV2, SEMA3C, CERT1, UBE2D1, HEPHL1

Column: 41598_2022_24790_MOESM2_ESM.xlsx-Agle_vs_cAMP_Downregulated-Unnamed_1
Caption: expressed genes (DEGs) was then filtered for a P value and FDR lower than 0.0**1**  Supplementary Information 2
Genes (570): GRID2IP, QDPR, ATP6AP1, CELSR2, TFPI2, SREBF1, VEGFD, CPAMD8, TBL1XR1, NDUFV2, GBF1, MANSC1, CH25H, BRINP2, LPXN, RHOU, PTGES, ADGRA2, ARSA, SPG21, PLEKHA2, DHDDS, LIF, THBS2, MYLIP, STAT3, SGIP1, CDR2, ABCC1, BDH1, FIBIN, PTPRG, ATP6V0C, NOP56, CPM, SLC35F6, RAB3A, PLXNB2, RPL17, HEG1, LYAR, SEMA3F, TECR, IRS2, SLC39A7, NR4A1, EDNRB, PDE10A, PTHLH, ADAMTS6, NTNG2, ACO2, SLC2A3, NPY1R, ALDH18A1, PRMT5, CREM, RPL10A, TNC, TNS4, MEDAG, CHCHD2, PDE4D, JAG2, PDIA5, ABL2, FBN3, KCNK6, WNK2, C1orf21, GDI1, KLF9, DGAT2, NETO2, H2AZ1, PDP1, EFR3A, EVPL, MTHFD1, BASP1, ROBO2, ADCY7, CXCL10, FBLN1, SLC2A1, IL11, BHLHE40, RPS15A, DCTN4, SCARA5, PTGER4, AP3M1, IPO5, TTC7A, RPS27, DAAM2, PPFIA4, H6PD, MIDEAS, HMCN2, RPL12, GLYR1, ADAMTS5, PRPF8, EIF4A1, DIO3, TLCD1, PARK7, LAP3, GLRX, MON1B, NUCLEOLIN, CREB3, PDIA4, RFTN1, ALDOC, SLC25A37, MT-ND3, IGFBP4, P2RX7, RASSF6, DUSP10, AHRR, MXRA5, PRICKLE2, FSCN1, RALGDS, EDEM1, WBP1, MAB21L3, DACT1, SELP, SNAP25, KIAA1217, NSMCE1, PDE7B, PSTPIP1, FOXK1, RPS6KA2, NME1, SPTAN1, EDF1, PAPOLG, HDAC4, MEGF6, LTBP4, TOM1L2, NGEF, WDR19, ST3GAL1, SEZ6L, PALD1, AREG, CAMK1D, SERPINB13, NTN1, ELP3, PRRX1, ITGA3, CDK16, CRABP2, PHLDB2, SFXN2, RPL14, DKK3, ZDHHC12, RPS4X, MED15, USP43, MLX, C3orf70, TRPC4, EVA1C, EEF1A1, RHPN1, TMT1A, PITX1, GPRC5B, TTYH2, PARP1, MACROH2A1, PRDM1, PHEX, SLC35E1, FRMD4B, TNFAIP8, ADAMTS1, PDE4B, PTGS1, RNF145, RPL7, SLC16A9, TRPM6, DDX41, ACAT1, PIR, ZHX2, FNDC1, ACSL4, C1QBP, TOP2A, CXCR4, RPS11, MAP2, RXRG, KIAA0930, POLD1, ZNF852, SPG7, BLOC1S2, FREM1, COL5A1, HSPB6, NEFM, DIPK1A, USP11, P3H4, P4HB, RSL1D1, FGF10, TGFBR2, NRG1, NT5DC2, PLK2, PCSK6, ALDH1A3, COBL, DKK1, PPM1G, SLC25A11, GREM2, SLC5A5, MYBPC2, NPR3, UBA1, TMEM100, CDKN1A, LIPA, OLFML2A, LDLRAD1, FBLN2, PDZRN3, EHHADH, CHPF2, CEP89, SEC16A, NUP214, KLHL26, MBNL3, TESK2, HK2, RPS6KA1, MEST, HOXA11, CDT1, SIRAL2, TF, GSDMD, GALNT16, IMPA2, HTATIP2, RYR3, ODR4, ABCC4, AGRN, RCN3, SLC22A3, NDRG1, RPL32, ZNF445, PDXDC1, ABCA1, GPCPD1, TMA7, P2RY1, NR4A2, SMOC1, BCL2, EIF3K, MAFK, TMEM218, UBB, MAD1L1, AURKB, NUMBL, PKNOX2, TGFBI, TLE3, GPD2, ITPKC, RPL23, MYBBP1A, ALPL, PAPPA, BMP1, TMEM205, SIRT5, PAX8, TOMM40, PCDH18, OSMR, ECE2, GOLM1, CDC37, KIF26B, MTUS1, ANTXR1, EMX2, RASD1, PIDD1, C1S, STT3A, FOSL2, CNN3, GJA1, CNP, INSC, APCDD1, ADCK5, SETD7, PHB2, SIK3, PRICKLE1, TMX2, NUCB2, ABCG1, PLXNA4, TPR, CXCL8, CTPS1, RPL27, CTTN, SGPL1, DENND4B, HAS2, IRAK2, IL4R, CALCA, TNRC6C, MEF2D, STARD5, PKDCC, JUND, TRNAU1AP, IVNS1ABP, RPS24, TOB1, KSR1, NCOA7, SLC35A2, GAS1, CEP170B, BNC2, CACNB2, ADRA2A, MMP2, PDPN, FOXF1, ENO2, GFPT2, HGF, CMIP, HOXD10, MLEC, MED28, C19orf44, DOCK5, GAA, CLDN1, TENT5A, TERF2IP, CCR7, CEMIP, STK17B, GAB2, PLEC, EIF4B, EPHX1, PER2, XPNPEP1, CD70, ZNF394, SGK1, ARHGEF26, TNFSF10, PNPLA2, WNT5A, MOGS, RPS19BP1, CALR, AIF1L, NIPAL1, SLC5A6, ATP9A, KCNAB2, RPL13A, SGCA, RDH10, TMEM120B, AMOT, PLD1, SLC12A4, ZNF395, AKAP12, KAT2B, IL1R1, RPL28, ITPKB, ROR2, GMPPB, IGFBP5, STAC, IDH3G, SYVN1, COX4I1, ADGRL3, PAPPA2, MDM4, EMC7, LRP2, IMPDH2, NOVA1, BDNF, GPX3, NOD1, ZBTB20, ST7, NMU, RAB37, PRKAR1A, ACSF2, FZD1, FOS, YIPF3, NPTXR, TSHZ1, KCNE4, HHIPL1, ARHGAP22, CERS4, PTGS2, SLC29A4, DCN, STX8, LIPG, PTP4A1, DZANK1, ADRA1B, DUSP1, STC1, PCSK1, EXO5, TK1, MAOA, PNPLA6, EIF4A3, LAMA4, PDCD4, CRIP2, CCDC43, NEFL, DNASE1L1, C11orf24, RGS2, TAGLN3, RPL18, SRPRA, EEF1D, DISP1, RAB5A, CD2BP2, WLS, SMS, THBD, ZNF76, GLI3, CYP26B1, SERINC5, ATP1B1, PSENEN, BTC, PFAS, ASAH1, KATNBL1, GZF1, RAPGEF2, FANK1, NUDC, HIVEP2, CD38, MBTPS1, MRPS30, NINJ1, EDEM2, PEG10, L1CAM, LRRC3, RPS21, CFDP1, PITRM1, PDGFC, FAM3C, RASSF5, SYTL1, CFAP300, CPNE7, RAB7B, PCDH1, EPB41, CHAF1A, AUTS2, ID3, EMD, MYH10, HADH, SELENOS, ARHGEF3, CHRD, RBM20, SUOX, PSD4, CCN4, INPP5D, LMAN1, LATS2, PER1, RPS6, KDELR3, MAP2K3, PLB1, CITED2, ANOS1, SLC14A1, TSPYL2, CSF1, PROCR, SEZ6, TMPRSS7, SIN3B, DNMBP, PKP2, SAC3D1, MCAM, GNG11, SOAT1, SLC12A6, ADAR, TSHZ2, KAT6B, PLD3, PRUNE1, PBX1, ASTN1, MEIS1, TMEM132E, MDM2, ZNF503, NCALD, SMIM3, DEF6, RPL35, SLC25A25, ZNF804A, SSR4, SSC5D, SHFL, TUFM, YTHDF3, P4HTM, SRM

Column: 41598_2022_24790_MOESM2_ESM.xlsx-Mife_vs_cAMP_Upregulated-Unnamed_1
Caption: expressed genes (DEGs) was then filtered for a P value and FDR lower than 0.0**1**  Supplementary Information 2
Genes (846): YES1, ETV4, PTPRE, C11orf68, MYO1E, FOSL1, TGFB2, NEXN, EEF2K, SMARCA2, RERE, FNIP2, HSD3B7, TJP2, TUBA4A, SEPTIN6, CLIP1, PAG1, TOR1AIP2, VPS33B, ERRFI1, COL3A1, PPP1R16B, TRIB2, POLI, DYNC1LI1, ARHGEF17, CAMK2D, YPEL5, GOLGA7, SHROOM2, PCNX4, KIAA1549L, TIMP1, ITPRID2, GMIP, MMD, ABHD2, ITGA2, AGO4, PLPP1, ARHGEF25, GPAT3, POGK, COBLL1, CDK14, NACC2, TLE1, MACF1, LIMA1, SEMA3C, PIK3CD, PTX3, PPP1R13B, HDAC5, ANKRD6, TDP2, IL33R, PELI1, PHLDB1, PGR, SOX4, MAP7D3, DOCK4, TNFSF15, PTPN3, UACA, FLNB, SGMS1, ADAMTSL1, MNMIP1, TGFB3, SMURF1, HIC1, RARA, HIF1A, GNAI1, PPP1R12A, U2SURP, MED13L, DOK1, TAGLN, ARAP2, INA, PIEZO2, HR, CHST9, ADGRE5, PTPN12, CSGALNACT1, NUB1, DAB2, MEIS2, TJP1, KBTBD2, IFNGR1, ROCK2, TLE4, NCKAP1, MFGE8, IGFBP7, PTK2, NSMAF, NR3C1, CX3CL1, MSRB3, PLAU, NCK2, TMEM201, USP47, MAP1A, GREM1, DSEL, SLC25A20, RIOX2, PIAS3, GPNMB, RPS6KA3, NQO1, KANK4, IL34, SPATS2L, BACH1, GIT1, ADAMTS12, EGR2, TMTC2, AHCTF1, PARP14, ITGAV, USP12, VASH2, TANC1, UST, RAI14, CAMK2G, TPM2, BLCAP, CHST2, PRKAG2, LDLR, NECTIN1, SCN8A, GARIN1A, VASN, PER3, DUSP6, PDCD6IP, ATP8B2, ACADS, TTC9, CYP1A1, CDK8, CABLES1, COL11A1, HSPB8, SQLE, WWC2, SHOX2, RNF19A, ANGPT1, ACTN4, RHOBTB3, PPP1R18, ABLIM3, OGT, CORO1C, RASL11A, NEDD4L, NAB2, MAPK8, NAV3, ITPRIP, GREB1, TLR2, DDAH1, SPOP, GPR161, SNX21, LMO7, SCARA3, CFL2, EIF5, KLF6, NOG, MIMS2, TSC22D1, RAB11B, DST, CTIF, PIK3CA, CBLB, DOC2B, NFKBIA, BEND7, VAV3, SLC16A5, FZD2, LDB2, DENND4C, ZNF532, TNFRSF12A, ROR1, LIMS2, CHST15, PEDS1, JUNB, PLAUR, EHD4, RTN4RL1, GPRIN1, SACS, SOBP, ACTA2, TNS1, IGF1R, RMP64, RTN4, DIP2C, PALLD, SLC1A4, GJC1, LOXL1, PDLIM5, CD59, ZRANB2, CYP2J2, PATL1, ANKRD1, NECTIN3, ADAM19, PLEKHA6, PLAC1, SSBP3, KCTD15, SRGAP1, SMAD1, A2M, INTS6L, B3GALT1, NIBAN1, HDAC7, DENND5B, ABR, RNF38, ITGB1, AP1S2, ITGA6, FLRT3, BEND3, PHLDA1, TRIO, NAE1, FNBP1L, ITGB5, KCNG1, NCKAP5, PLEKHO1, PDLIM7, UNC45B, RUNX1T1, CKAP2, ZYX, COL8A1, ANLN, FBXO11, ASPN, CTNNAL1, ADA, LOXL3, SCRN1, ADM, EGR1, ARHGAP23, CAV2, FYN, AHDC1, TSC22D2, MET, GADD45G, GYG1, IL18BP, LRP5, SFRP2, TOX, SLC4A7, OSBPL5, PDK4, CKB, PPP2CB, HOMER3, ABCA8, JCAD, CDC42EP1, EOGT, PPRC1, FGFR1, APBB1IP, ZFAND5, SMTN, SERPINB8, PRSS23, TIAM2, XIAP, CRIM1, TGFB1I1, GHR, PRUNE2, ZBTB2, LARGE1, ZNF704, DVL1, KLF5, FAM20A, PLEKHG2, PPFIBP1, GDF6, GJB3, NGF, FHL3, MYH9, ENTREP1, ARHGAP31, ZEB1, TNFRSF19, RGS3, GPSM2, ARHGEF40, TCF20, DCLK1, GLUL, SWAP70, ACTA1, ANTXR2, TMTC1, GALNT1, FCHO2, ST6GALNAC4, VIM, LRRC75A, LIFR, PLXNA1, MBNL2, ACER2, SH3RF3, MGAT3, GDNF, IRF2BPL, BNC1, TCF7L1, DPYSL3, THBS1, COL13A1, KLF10, ATP13A3, WWC1, ARID5B, DIP2B, ZBED5, MTMR10, CYTH3, MDFI, RIPOR1, MCL1, TRAK1, RIC1, MICAL1, SCYL2, MRTFA, VGLL2, STC2, MAT2A, SRPK3, YWHAH, ANGPTL4, TLN1, NBEAL2, WWP2, MFSD2A, BCLAF3, EEPD1, DEGS1, SYNC, ADGRG6, COL16A1, FRMD6, JUP, SEMA7A, HIPK2, AMOTL2, DCUN1D4, PTBP1, LPGAT1, SLC35F5, VMP1, TRIM63, TSPAN18, RBMS1, DYRK2, SDC3, MAP4K3, PGAP6, GCNT2, HECTD1, PICALM, ZCCHC2, ADAMTS10, MYBL1, DBN1, ADORA2A, IL13RA1, IPO7, REM1, LZTS2, SLC6A6, RUSC2, ANXA2, TRMT1L, ACTN1, AFDN, IL27RA, MRAS, RND3, PLXND1, GTF2A1L, ABRAXAS1, SH3BP4, ACSL1, ADAMTS14, ADAM17, ACAP3, SYNE1, KDM5B, CXXC5, ITGA1, CCN1, MME, ARHGAP18, TPM1, ADORA2B, SAMD9L, SLMAP, PMEPA1, PRKCI, LRRFIP2, MYC, SLC30A2, SLC26A6, ATP8B1, CDO1, MEIS3, TMEM131L, WSB1, CERT1, FNBP1, PIK3R1, ITGB3, LGALS3, SAMD11, MB21D2, TRPV2, SPSB1, HTR1D, LHFPL6, FGF5, CLEC16A, LRCH3, NPEPPS, MFHAS1, GPAM, MPLKIP, PLPP3, RCAN1, ROS1, PLEKHA4, PTPN23, AK5, ABL1, INSIG1, CNN2, PLS3, ACTG1, ANO6, WASF3, ARHGAP10, SMARCC1, ALCAM, RAB11FIP1, SRF, CAV1, DMRT2, DGKQ, ABLIM1, CDCP1, FAM184B, ERN1, CDC42EP3, SNX18, SYTL2, CCDC9B, CD9, FSTL1, ISOC1, HSPA4, HACD1, MOXD1, LHFPL4, ITGA9, AHNAK, DBF4, PPM1A, HEPHL1, TMEM184C, TTPAL, ARID1A, ZFP36L1, TRAF5, CAVIN1, LTBP1, BOC, NIPAL2, RSPO1, SPEG, MCM6, WEE1, ASIC2, FHL1, WSB2, IL18R1, SH2B3, ZBTB10, UNC13B, SENP6, ERF, FOXP4, GINS4, CYP1B1, ATL3, MAN2A2, LACTB, MSC, MGAT5, FN1, PGM2, CCDC88A, ACTR3, NPPB, DAPK3, CLIC4, CCNJ, FNDC3B, MAP3K8, TACC2, RNF103, RAPH1, CALD1, PRIMA1, CACNB3, WWTR1, FST, MYOF, LYN, BICC1, GADD45B, KIF23, OLFML2B, VGLL3, PTGIS, PHF23, ACTG2, CASKIN2, KANK2, HSPB1, LAMA3, SERPINE1, FGD4, CPT1A, HMOX1, KANK1, SLC45A1, GATAD1, PFKFB3, LASP1, LMO4, C1orf198, MDGA1, GAB1, FMNL3, PTPRD, MYH11, SNX9, NEDD4, PROKR2, GIT2, FLT1, WWC3, FBLIM1, BBS2, IGSF9, CREB3L1, ZEB2, STK24, SLC44A1, TRAM2, SYNPO, CLIP2, MXRA8, EIF2AK4, ROBO1, SNCAIP, CCND1, IFRD1, ACTN2, TSPOAP1, ARVCF, PLEKHG1, ILK, TRIP12, MAP1B, IL16, DNAJB4, KSR2, IRX3, SH3BP5, PPP1R15A, CTSK, TMEM87B, ERMP1, FLNC, QPCT, SUN2, ACSL3, MYO1C, FHL2, TBC1D9, CAND2, CGNL1, PTGDR, MTSS2, MAP3K5, SNAI2, SVEP1, DUSP5, NEDD9, MYO1D, TP53I11, IL17RD, GFOD1, ATXN1, TNFAIP2, GNA14, ARHGAP42, FAT2, IER3, TUBB3, PPTC7, TBC1D17, SOX5, PGRMC2, MIOS, MYLK, WDSUB1, RCSD1, EHD1, MAP3K7CL, PTPN22, OAS2, ARHGAP17, LBH, FBXL5, MAPK6, JAG1, DSTN, GADD45A, PTPN2, TNS2, SNX10, UTRN, VEGFA, STK38L, PLIN2, CDC42BPA, SLC46A3, PTP4A2, MTURN, RHOB, CAB39, SUN1, CNNM2, MGAT4B, BAMBI, RGL1, ATP6V0A1, NIBAN2, ZSWIM4, SPECC1, TBC1D1, REV3L, CAP2, ABRACL, PRKAG3, FAM171A1, MYRF, MPDZ, SAMD4A, DLK2, TMEM70, RUNX1, IRAG1, PTH1R, AZIN1, KCTD10, SSBP2, SQSTM1, CCN5, DLGAP4, ANXA1, COPRS, ACAA2, MEX3B, MUC1, ATP6V1B2, NES, BMP4, KLF11, TNIK, CCN2, BMF, PRAG1, TENT4A, RIPOR2, PEAK1, SPHK1, LUM, SYNPO2, ZFP36, TRIB3, MYL9, OSBPL1A, SDC4, BCAR3, ZNF462, AFAP1L2, SIPA1L1, MALT1, RAD21, SOCS6, PPP1R3B, HDAC9, PXN, SLC38A1, DVL3, CDC20, ARHGAP21, DNAJB1, RBM12, ZBTB18, CFAP161, TXNIP, NUAK2, FAM20C, LRRK2, MICAL3, PHC2, KLHL3, CCL2, ACVR2A, MUS81, NXPH3, RASA2, NPTN, HIP1, AKAP13, TP53BP2, MTMR14, PRRT4, ST3GAL6, ERBIN, GLS, PCMTD1, NUS1, ATP2B1, STARD13, IRF5, ACTB, MAN1A1, SPDL1, CRLF3, HIVEP3, VAPA, CNBP, VCL, ERBB2, CTR9, CCNL1, RTL5, MYOCD, SCCPDH, NRP1, ACP3, TXNRD1, ZPLD1, SLC38A2, IGDCC4, NISCH, SEPTIN5, ETV5, RHOBTB1, HBEGF, ARSI, CAMK2A, MEX3C, FRMD4A, DOCK10, FERMT2, ATN1, ADAM33, EMP1, TF, ACADVL, SERTAD4, ARHGEF12, EPB41L4B, EXOC1, TRAF3IP2, EVA1A, GNAI3, NTN4, SLC20A1, KDM1B, PTGR1, RBM45, OGN, FSTL3, PLXNA2, SPTBN1, DSP, DOCK6, PXDC1, PLA2G7, TUBB6, CILK1, F2R, ANKRD28, SAMD8, ARL4C

Column: 41598_2022_24790_MOESM2_ESM.xlsx-Mife_vs_cAMP_Downregulated-Unnamed_1
Caption: expressed genes (DEGs) was then filtered for a P value and FDR lower than 0.0**1**  Supplementary Information 2
Genes (702): MEIS1, TOP2A, ZWINT, PROX1, TOB1, PDP1, CALCA, PRKAR1A, MOGS, MYH10, RPL17, RYR3, DHRS1, BLOC1S2, GLI3, GABARAP, RPL18, TMEM205, NHSL1, HSP90B1, GOLM1, PIR, FGF10, CAMK1D, MEA1, HTRA3, NPR3, PER2, DDX3X, RAB3GAP1, UAP1, COQ10B, APRT, RPSA, LRRC3, ZNF445, PRRX1, CYCS, EFTUD2, SIN3B, OLFML2A, HSPA5, CDKN1A, ZNF536, ALPL, PDAP1, PLD1, ZC3H12C, TTYH2, NTN1, RHOBTB2, HDLBP, LMAN1, TOMM40, RPS17, EIF3D, PTGS1, CTNNB1, CSF1, RPL27, HMGN1, CHAF1A, KLHL22, TSPYL2, GLRX, RPL9, CHD3, ADAMTS1, CPNE7, MANF, COPA, CYP26B1, JOSD1, XPNPEP1, COPS6, RPS6, BTC, PRAF2, ADAM12, EIF4A1, RGS2, TCAF1, SAC3D1, TMEM165, IDH3G, TMPRSS7, PABPN1, PLK2, PDE7B, NUMBL, HOXD3, KLHL26, RBM20, SPTY2D1, DOCK5, LONP1, ACAT1, RPL7, RHOU, ZNF395, MAD1L1, SEC16A, NDUFA13, SLC25A11, BCLAF1, SPG21, ANAPC16, PGM3, SART3, ZHX2, MAGEH1, MAGED2, SOAT1, PRELID1, ALDOC, FZD1, ATF5, TOM1L2, TESK2, ENTPD7, SARNP, H2AZ1, CCR7, TAX1BP1, RXRG, ADAR, OSMR, RPL12, ACSF2, ASNS, PAPPA, CPNE8, CDK16, RASD1, ATP5PF, MCAM, TGFBI, RBMX, TMEM100, MMP2, DYNC2H1, SIK3, KDELR3, GSS, NR4A1, PKNOX2, DNAJC6, LARS1, SEC22B, SLC12A6, KCNAB2, PRPF8, DISP1, FREM1, TMED9, MAB21L3, TMEM190, TXNDC11, SLC2A1, KIF26B, RPL8, EIF4B, ITPKB, SNAP25, PPFIA4, RPL23, TOP1, CCDC34, PDCD4, SLC25A35, MEF2D, GJA1, LMAN2, SLC38A5, DUSP1, TMA7, RPL13A, BRINP2, AARS1, TK1, RPL28, C1orf21, RPS12, SGPL1, DHTKD1, NIPAL1, STAT3, BCL2, SLC16A1, EIF5B, ATP5PB, LIPG, RPL32, HK2, PTMA, SLC15A4, AREG, SLC16A3, SMIM14, PDE4B, HOXD8, P4HB, CHCHD2, MED28, IGFBP4, PTGS2, ST3GAL1, DHDDS, FRMD4B, DHX33, SLC2A3, RDH10, EEF1A1, ATP9A, UBA1, TF, NRG1, SDHB, LDLRAD1, ACSL4, CPM, NT5DC2, AKAP12, LAMA4, IL1R1, TP53INP1, PDGFC, IFT122, HOXA11, AIF1L, TRAP1, NMU, TARDBP, RPS6KA2, GFPT2, MORF4L2, HNRNPA3, GPX3, TSHZ2, DDB1, MDM4, KCNE4, CXCR4, NETO2, ANTXR1, GOLM2, IRS2, CSRP2, GANAB, MAP2, UBB, TNFSF10, NOD1, CEP89, ARHGEF26, PAPPA2, LAP3, PSAT1, RPL35A, MXRA5, EIF3G, TEX30, STAC, PALD1, PAPOLG, SGCA, PRDM1, IP6K1, GOLGB1, WDR19, MITF, MAFK, TGOLN2, PKP2, RPL19, BNC2, NACA, NGRN, AMZ2, TMEM132E, CLSTN1, SLC29A3, PLCB1, RPS27A, TAGLN3, FABP3, IVNS1ABP, PRNP, PDXDC1, IL4R, ACO2, FOS, NINJ1, USP8, ECE2, ABCF3, PDE10A, MLEC, EXO5, ITGBL1, PRMT3, RPS3, ZBTB20, SMS, CXCL8, PA2G4, GREM2, ID3, SLC22A3, SSR4, CDCA5, SSR1, STT3A, PNPLA2, INPP5D, CALR, IRAK2, CD38, SAFB2, SIRAL2, MEST, ANKRD50, SELENOW, TMF1, KATNBL1, HHIPL1, GBF1, RPS11, LIF, TFPI2, GFPT1, KHDC4, FSCN1, PGS1, SEC61A1, AKR1A1, DKK3, CACNB2, STX8, SHOC2, TBL1XR1, PSENEN, PDZRN3, CRIP2, POLH, SWI5, AUTS2, FOXF2, TNC, SRGAP3, HIVEP2, WNT5A, DCTN4, EIF2AK3, XPC, EIF3B, PRICKLE1, KCNK6, C6, MEGF6, ELP3, RBBP6, SERINC5, TNFAIP8, EPB41, TRPM6, ALDH18A1, AHRR, SELENOS, SUV39H1, MTHFD1, EFR3A, RPL7A, MON1B, NEFM, PBX1, GPI, PPIB, TIPIN, SLC35E1, CFDP1, TNRC6C, FIBIN, CREM, PCSK6, GPR153, FOXF1, PPM1G, LRP2, C3orf70, RPS19BP1, FBN3, PDIA5, BCL2L13, FNDC1, CDR2, NUDC, RCN3, SNRPG, TP53BP1, EDNRB, CREB3, BICD1, TP53I13, SMOC1, TRPS1, PRICKLE2, PGD, DGAT2, IFT20, TENT5A, C11orf24, L1CAM, KARS1, AAMDC, ODR4, ATF7IP, HADH, KSR1, TRPC4, EXOSC2, RPS6KA1, IMPA2, GAS1, AURKB, SLC39A7, HSPA1L, BBX, FANK1, PLB1, TVP23B, TRNAU1AP, TNS4, PKDCC, C1QBP, WIPI1, NGEF, SREK1, STC1, KAT6B, RASSF5, EMD, NTNG2, ADCY7, AMOT, CD2BP2, SEC31A, GRPEL1, JUND, SLC25A25, TMX2, GNG11, CXCL10, NCOA7, PDPN, TYSND1, CDC45, IL11, USP11, DMXL1, RND1, ARHGAP22, ADGRA2, HGF, NUCB2, GZF1, FBL, WNK2, SCG2, NMT1, EDEM1, PRMT1, ORMDL3, PTGES, MRPL20, DIPK1A, SLC7A6, PCDH1, USP43, DUSP10, TUFM, ZNF516, ADRA2A, EPHX1, TOMM6, TGFBR2, BDNF, FOSL2, GLYR1, SLC35A2, FKBP10, RPS27, GMPPB, PGM1, RPN1, EHHADH, SEZ6L, THBD, FAM3C, ANOS1, SIRT5, IPO5, TMEM214, IMPDH2, PARP1, SF3B5, KAT2B, PTP4A1, FOXK1, SUOX, SHMT2, PHEX, NCAPD3, PCSK1, COX4I1, UBA52, DSC3, BLZF1, GPRC5B, RPL35, RRM1, GRK5, VDAC2, IGFBP5, P4HA1, PDE4D, CTTN, SSR3, ROR2, SELP, VEGFD, ATP6AP1, PLA2G3, THRB, MYLIP, SRRT, ADAMTS5, CANX, MAP2K3, PDGFRL, DAPK1, EMX2, SEC13, SYTL1, RAPGEF2, JAG2, DHRS13, TMEM120B, ERGIC3, ABL2, PLEKHA2, INSC, PAX8, DACT1, QDPR, EDF1, THBS3, LATS2, PER1, TSHZ1, ESYT3, PARP3, PSMB6, CHID1, ARCN1, KLF9, STK17B, ABCG1, GFM1, P3H4, TBL2, DPYD, RPS24, NUCLEOLIN, ASPH, ZNF804A, UBE2M, ZNF852, SRPRA, CHMP2A, NR4A2, PITRM1, CKAP4, PTHLH, NSMCE1, CSRP1, RLIM, TM9SF4, GOLGA5, MDM2, CLDN1, RPL3, DNAJA4, PDIA6, PTGER4, CPAMD8, P2RY1, TPR, CCN4, SNRPD2, ALKBH5, RRBP1, PLXNA4, ITPKC, ENSA, B3GAT3, HAGH, PTPRG, EEF1D, FBLN1, MAGED1, GORAB, ALDH1L2, NEFL, MIDEAS, ALDH1A3, YTHDF3, RFTN1, SMIM3, EID1, SAFB, DKK1, RPS15A, ADRA1B, HTATIP2, COL14A1, EEF2, C19orf44, EIF2D, IFNLR1, SLC16A9, HDAC4, CFAP300, LPXN, SEZ6, GALNT16, NUDT1, DEF6, NCALD, DAAM2, CEMIP, ZNF76, PARK7, ROBO2, GPD2, MVB12B, CCDC43, GCAT, HAND2, TMT1A, RPS4X, PDIA4, TWIST2, POFUT2, GPCPD1, COBL, SNRPE, PEG10, MBTPS1, HAS2, GAPDH, ATP1B1, RPL10A, PCK2, BHLHE40, ADGRL3, EMC7, PRMT5, SETD7, NOVA1, SYNGR1, THBS2, ALDH7A1, TRAPPC1, ZNF503, ENGASE, HYOU1, BNIP3, CITED2, VCAN, TRMT112, MRPS30, RACK1, RPL14, SYVN1, MBNL3, CMIP, GPRC5A, SLC5A6, WLS, ARL13B, ITGA3, RAB5A, AP2B1, BASP1, LRRC59, ASTN1, SRM, PHLDB2, SLC29A4, PROCR, FXR2

Column: 41598_2022_Article_24790.nxml--Gene_symbol; 41598_2022_Article_24790.pdf-1-Gene_symbol
Caption: as affected by decidualization and/or antigestagens: growth factors (AREG, HGF, PAPPA2, ANXA2), immune factors (CXCL**1**)  Relative gene expression of selected candidate genes affected by different treatment conditionsAREGHGFPAPPA2ANXA2CXCL10IL1R1TGFBR2PTGS2NFKBIALIFRCDKN1AAKAP12SELPITGA9LAMA4CDH1EDNRBTHBS2VEGFR1/FLT1ANGPT4SLC2A1LDLRHIF1α
Genes (21): AREG, NFKBIA, TGFBR2, THBS2, EDNRB, SLC2A1, LDLR, CDH1, LIFR, CDKN1A, ANXA2, CXCL10, ANGPT4, PTGS2, LAMA4, ITGA9, IL1R1, AKAP12, SELP, PAPPA2, HGF

Column: 41598_2022_24790_MOESM4_ESM.xlsx-Upregulated_Antigestagens-Supplementary_File_3_Genes_present_in_Venn_diagrams
Caption: intersection, as well as details regarding functional terms identified, are described in Supplementary Files **3**  Supplementary Information 4
Genes (227): RESF1, LMNB1, TACC1, BLTP3B, PPM1B, NF1, CCDC102A, VPS54, TFG, INPP5A, PREX2, PTPN11, KIF20B, BMP2K, HMGCR, MAP4K5, RNF2, SLC7A5, BUB1B, SYDE2, RASA1, ACVR1, CLCN6, ACOX1, PBX3, ARHGAP1, ZNF318, PPP3CB, ESF1, GULP1, ESYT2, ATP11B, CSNK1G3, ABHD5, CCNC, SPATS2, BMPR2, INTS6, HMGB3, KIF13A, PM20D2, TSC22D3, SPIN1, ARMH4, FAM135A, GRB10, GLO1, OTUD4, CPSF6, HACE1, PRKAB2, ZFC3H1, NDC80, GCLC, PRKD3, TMEM123, SLC4A10, GAN, UBE4B, SC5D, SGK3, MYCBP2, KTN1, SLC3A2, WASHC4, SP4, CENPE, HOXA1, CAPN2, GCLM, TNPO3, VPS13A, NAMPT, SETBP1, EPC2, FUBP1, PARD6B, DLGAP5, ZNF827, ITPR2, IRAK1, ZBTB1, NR2C1, PLEKHA8, ZNF326, MAPK9, TASOR, RASAL2, RAP1A, PKP4, TFE3, TRRAP, GABPA, VLDLR, CNOT7, SLC25A13, PPP2R2A, CEP192, AFAP1, MTMR3, PRKCA, ANKRD11, HNRNPL, ZNF850, EEA1, QKI, VPS13B, ZNF365, FRYL, SMG5, DAAM1, CEP170, TTC14, MSANTD3-TMEFF1, NR1D2, TNPO1, WNK1, ARL6IP6, CDH6, DOP1B, SMC5, ESRP1, KLF12, ZNF655, PKN2, SCAF8, HERPUD2, PDS5A, CHAC1, MAN1A2, EXOC5, SRPK2, NFYB, IDH2, RBM11, CAPRIN2, SOS2, DHX15, PGM5, MECOM, CREG1, IQGAP1, CENPC, DEPTOR, RPS6KC1, DYRK3, ARHGEF2, ZFYVE9, ELOVL4, LUZP1, TPP2, DOCK7, SLC6A9, HAUS6, IKZF5, SLC25A12, RDX, STAG1, FAM13B, DDX17, PSME4, CDH2, LRCH2, CCSER2, PPP4R3B, ECPAS, PPP2R3A, DLG1, B3GNT2, BCL9, SYNE2, MAP4, ARHGAP35, PHLPP2, HEATR1, PPP3CC, ASPM, SMG1, MYO9A, DIAPH2, FBXL3, IMPA1, PACSIN2, RBFOX2, PTPN13, B4GALT6, PRKACB, EHBP1, BZW2, CREB5, BAZ1A, SPECC1L, HAUS3, ATP2B4, SBF2, TRPM7, ELK4, SENP7, DNAJB9, RALGAPB, ARHGEF37, CCNG2, USP6NL, PLK1, ECT2, TTC28, ATP2A2, CDK19, TBC1D4, SLC25A16, PPP2R5E, CEP350, STXBP5, ASAP1, PARP8, ZFAND2A, LARP6, HIPK1, SLC9A6, MEF2A, TRIM9, UBE2D1, SLC7A11, XPOT, PPP1R15B, CYLD, HMGB2
